Paper: PMC12659445
Gene lists read by software from the paper's tables and supplementary files (Rummagene). Names were converted to human gene symbols, whatever the organism studied; row order is not kept.

Column: es5c08763_si_001.pdf-1-S16
Genes (9): RPS17 RPS18 RPS19 RPS20 RPS21 RPS23 RPS24 RPS25 RPS26
